Paper: PMC6059695
Source: Rummagene, which extracts columns of genes from supplementary tables. Genes are given as human symbols even where the study used another organism, and not in the table's order.

Column: mmr-18-01-0656.nxml--Candidate_gene
Caption: To date, 22 loci of glaucoma (**Table I**)  Candidate genes and 22 loci associated with glaucomaCYP1B1 (P4501B1)MYOC (TIGR)–IL20RBNTF4OPTNASB10WDR36EFEMP1TBK1LTBP2TEK
Genes (9): ASB10, EFEMP1, IL20RB, LTBP2, NTF4, OPTN, TBK1, TEK, WDR36
